Source: Rummagene, which extracts columns of genes from supplementary tables. Genes are given as human symbols even where the study used another organism, and not in the table's order.

Genes (5): AKT1, EGFR, IL6, NFKBIA, VEGFA
Column: 41598_2024_51804_MOESM1_ESM.docx-4-Target

Paper: PMC10847107
